Paper: PMC13606899
Source: Rummagene, which extracts columns of genes from supplementary tables. Genes are given as human symbols even where the study used another organism, and not in the table's order.

Column: v1.xml-Table_3-Gene
Genes (6): TAS2R14, TAS2R9, TAS2R20, TAS2R13, TAS2R8, TAS2R50
